Paper: PMC6906778
Source: Rummagene, which extracts columns of genes from supplementary tables. Genes are given as human symbols even where the study used another organism, and not in the table's order.

Column: ao9b02701.nxml--gene
Caption: designed using the sequences obtained from NCBI, and the primer sequences are shown in **Table 3**  Primer Sequences of Target Genes Used for Real-Time PCR of Gastric Mucosa Samplesβ-actinghrelinMBOAT4RETNGCGGCGRSST
Genes (5): RETN, GCG, SST, GCGR, MBOAT4
